Gene lists read by software from the paper's tables and supplementary files (Rummagene). Names were converted to human gene symbols, whatever the organism studied; row order is not kept.

Genes (8): CDK6, CCNE1, CCND1, CDKN1B, CDKN1A, CDKN2A, CDK2, CDK4
Column: v1.xml-TABLE_2-Unnamed_0

Paper: PMC5645256
